Paper: PMC12465749
Gene lists read by software from the paper's tables and supplementary files (Rummagene). Names were converted to human gene symbols, whatever the organism studied; row order is not kept.

Column: 13073_2025_1538_MOESM1_ESM.xlsx-Dataset_S5-Dataset_S5_Result_of_IP-LC-MS_MS_to_identify_the_binding_partners_of_EMB
Genes (529): A1BG, AAMP, ABCF3, ACADS, ACBD3, ACO1, ACOT9, ACSL3, ACSS2, ACTBL2, ACTR10, ACTR1B, ADGRL2, ADH1B, ADH7, ADO, ADPRS, ADSS2, AFG2A, AFG3L2, AFP, AGO2, AMMECR1, ANO7, AP1B1, AP1M1, AP1S1, AP2A2, AP2S1, AP3D1, AP3M2, AP3S1, ARF3, ARHGEF2, ARHGEF26, ARL6, ARL8B, ARMC6, ARRB1, ATAD3A, ATG7, ATL2, ATP5F1C, ATP5ME, ATP5PD, ATP6V0D1, ATP6V1F, BABAM1, BAG2, BAG6, BCCIP, BCLAF1, BOP1, BRIX1, BYSL, CAMK1, CAMK2G, CAND2, CAPN2, CARHSP1, CARS1, CASP3, CBX5, CCAR1, CCDC47, CDC42, CDC5L, CDC73, CDK3, CDK4, CDK5, CDK7, CDK9, CDS2, CEPT1, CHAMP1, CHCHD3, CHMP5, CNN3, CNOT3, COASY, COPS3, COPS7B, COPS8, COQ5, COQ9, CORO1B, COXFA4, CPSF2, CPT1A, CRKL, CRTAP, CSE1L, CSNK2A1, CSTA, CTNNBL1, CTSZ, CUL2, DAP3, DCTN4, DDX27, DEPTOR, DERL1, DGKE, DHX30, DKC1, DKK1, DLGAP4, DMAP1, DNAJC8, DNM1, DNPEP, DOCK7, DPH1, DPP9, DR1, DRG1, DRG2, DUS3L, DYNC1LI1, DYNLL2, EIF1B, EIF2B1, EIF3C, EIF3H, EIF3K, EIF3M, EIF4E3, EIF4G2, ELAVL4, ELMO1, ELMO2, ELP1, ELP3, EMB, ENO3, ENPP5, EPHX1, ERGIC1, ERLEC1, ERMP1, ESYT1, ETFB, EXOC2, EXOC6B, EXOSC7, FAM120C, FAR1, FARP1, FAU, FECH, FMNL2, FNTA, FRMD4A, FTO, FUBP3, FUS, FXR1, G3BP2, GALE, GALK1, GALNT2, GAPDHS, GART, GATAD2B, GDAP1L1, GDE1, GDPGP1, GGA1, GGT7, GNA13, GNAO1, GNB1, GOLPH3, GOLT1B, GPD2, GPT2, GRHPR, GRSF1, GSPT2, GSTM3, GTF2E1, GTPBP3, GXYLT1, H1-0, H1-4, HADHA, HBD, HCFC1, HDHD2, HEATR5B, HEBP1, HGS, HLA-C, HMOX2, HNRNPLL, HSPA14, HSPB8, HUWE1, ICA1, IDH1, IDH3B, IDH3G, IFRD2, ILF3, ILK, INA, INF2, INTS4, IPO11, IPO4, IPO9, IRS2, ISOC1, IST1, ISYNA1, JMJD6, KCNS1, KDM1A, KDM8, KIN, KPNA1, KPNA2, KPNA3, LAMTOR1, LANCL2, LARP1, LIG1, LIN7A, LMAN2, LOC102724594, LPCAT1, LPCAT4, LRRC40, LSG1, LSM2, LSM5, LSM6, LSMEM2, LSS, MACROH2A1, MAGED1, MAGOHB, MANF, MAP2K1, MAPK10, MAPT, MBLAC2, MCU, ME1, ME3, MIA3, MMGT1, MRGPRX4, MRPL12, MRPL16, MRPL24, MRPL43, MRPL47, MRPL9, MRPS23, MRPS35, MSI1, MSTO1, MTOR, MTPN, MTUS1, MYL9, MYO1C, NAA50, NAGK, NAPG, NAT10, NAXE, NCDN, NDUFA5, NDUFA6, NDUFS2, NDUFS3, NDUFS4, NDUFV1, NDUFV2, NELFB, NELFCD, NFU1, NIP7, NIPSNAP1, NME1, NPEPPS, NPTN, NRBP1, NSA2, NT5C, NT5C3B, NT5DC2, NUDCD1, NUDCD2, NUDT16L1, NUP107, NUP153, NUP155, NUP54, NUP62, NUP88, OGDHL, OPA1, OSBP, PABPN1, PACC1, PAICS, PARN, PBRM1, PC, PCM1, PCMT1, PDCD10, PDE5A, PDIA5, PDS5B, PEPD, PFKM, PFKP, PGP, PGRMC1, PGRMC2, PIGS, PIK3R4, PIN1, PITHD1, PLCXD3, PLSCR1, PMPCB, PNN, PNO1, POLE, POLR2E, POTEF, PPAT, PPIH, PPM1L, PPP1CC, PPP1R21, PPP1R8, PPP2CA, PPP2R1B, PPP2R5A, PPP2R5D, PPP3CA, PPP4R1, PPP4R3A, PRDX2, PRIM1, PRKRA, PRP4K, PRPF19, PRUNE2, PSME2, PSMG3, PSPC1, PTBP3, PTPN12, PTPN23, PUM1, PYCR1, PYGB, RAB12, RAB21, RAB4A, RAB5C, RAB8A, RABGAP1, RAP1B, RAP1GDS1, RBM12, RBM25, RBMS3, RFC3, RFC4, RFC5, ROCK2, RPL13, RPL37A, RPN2, RPS15, RPS6KA3, RRM2, RRP1, RRP15, RTCA, RTCB, RTN3, RUFY2, RUFY3, RWDD4, SAP18, SAR1A, SBSN, SCAF4, SCCPDH, SEC13, SEC23IP, SEC24A, SEC24B, SEC24D, SEC62, SEC63, SEPTIN6, SERPINA7, SETSIP, SF3B2, SFN, SGPL1, SH3BGRL3, SLC15A3, SLC16A3, SLC25A33, SLC2A14, SLC30A1, SLC36A1, SLC7A14, SMARCA4, SMARCA5, SMARCD1, SMARCE1, SMC2, SMC3, SMC4, SMU1, SNRNP200, SNRNP40, SNX18, SNX2, SNX6, SNX8, SPCS3, SRP68, SRP72, SRPRA, SRSF5, SSR3, SSU72, STIM1, STRAP, STRN4, STXBP1, SUMO3, SUPT6H, SURF4, SYN2, TAF6, TARS2, TBC1D15, TCERG1, TEX30, TFRC, THOC1, THOC2, THRAP3, TIMM23B, TIMM44, TIPRL, TLN2, TM9SF4, TMCO1, TMED10, TMED7, TMEM11, TMEM33, TMPO, TMX2, TNIK, TNKS, TOLLIP, TOMM22, TOP2A, TP53I11, TPPP3, TRA2A, TRAPPC12, TRAPPC3, TRIM33, TRIP12, TRIP13, TSFM, TSG101, TSLIG3A, TSN, TTLL7, TUBA8, TUBB2B, TUBB6, TUBG1, TUBGCP3, TWF1, TWSG1, TXNDC5, UBA2, UBE2C, UBE2D3, UBE2H, UBE2O, UBE2V2, UBE4B, UBQLN2, UBXN4, UCHL3, UFM1, UNC45A, USP12, USP39, VAC14, VAMP3, VAPB, VCPIP1, VPS16, VPS51, VTN, WDR47, WDR54, WDR82, WWP2, XPO1, XPO4, XPO5, XPO7, YTHDF2, ZFPL1, ZNF445, ZSWIM8
